Gene lists read by software from the paper's tables and supplementary files (Rummagene). Names were converted to human gene symbols, whatever the organism studied; row order is not kept.

Genes (52): ADCY2, AK5, ATG9A, CACNB3, CD80, CDK7, COL3A1, CPSF1, CPSF4, DAPK1, DNM2, FCGR1A, FGF23, FGF7, GABPB1, GJB1, GJC1, GNB3, GOSR1, GPT, GRM1, GRM8, H1-10, HDAC5, IDH2, IFT57, IGF1, IMPA2, INPPL1, MAP1LC3B, MAP3K11, MMP14, NUDT18, PAK6, PDE12, PLA2G5, PLAAT3, PLCB2, PLCL1, POLR2G, RAB5A, RPS27A, SLC25A42, SNAP91, STAT2, STAT5A, TAS2R39, TGFB1I1, TOMM40, TOMM40L, TOMM7, UCKL1
Column: v1.xml-TABLE_3-Gene_ID

Paper: PMC6698159
